Paper: PMC10167680
Gene lists read by software from the paper's tables and supplementary files (Rummagene). Names were converted to human gene symbols, whatever the organism studied; row order is not kept.

Column: pr3c00054_si_002.xlsx-variant_canonical-Gene
Caption: pr3c00054_si_002.xlsx
Genes (336): EHBP1L1 TAP2 TMEM43 TAP1 HTATIP2 LY75-CD302 TRAP1 DPP3 GSTO1 SNRNP200 USE1 SCARB2 ZNF22 MRPL37 NUDCD1 LYRM4 CDKN2AIP TRMT10C SLC16A1 HEXB IMPA2 DUSP23 CAVIN2 CBR4 XRCC1 CMPK1 COG3 WDR81 ERCC2 PRCP ATIC SRPRB DDRGK1 CYBA ARHGDIA ATP5MJ GMPPB FDXR ANP32B TRIM22 ARL2 SPEN DMAC1 PARP14 TP53 ZMYM3 EBNA1BP2 DDX11 ALYREF LMAN1 XPC ABCE1 DBT SVIL MTRR SLC12A7 NSFL1C CPVL ATAD3A PSMB3 MRM3 SORL1 GLRX3 PML HLA-DRB1 THRAP3 LRRFIP1 HLA-DQA2 VPS11 PLIN3 NCAPD2 LBR SUCLG2 IBA57 RUNX1 FKBP15 ECHS1 DGKZ MESD GAK BRD3 NDUFS3 RBM19 GINS1 CTSC MTHFD1 CTSW NDUFV3 FAM241A TRAF3IP3 CEBPZ F13A1 SCRN2 AP3B1 MRPL28 GBP1 LACTB ITGA4 TAPBPL TXNRD2 MRPL12 NQO2 HMGA1 MRPL50 MANBA BIN2 H1-2 GFM1 LMNB1 ARHGAP45 HEXA PLPBP SRP14 ESD CYB5R1 RETREG2 PITRM1 CCDC93 LY75 ARHGDIB SPTA1 SEC23B NDUFA6 CAPZA1 HLA-F GTF3C1 CPPED1 SERPINB8 IDH2 WDR3 MRPL10 RRBP1 ALDH5A1 ICAM1 NMI TUSC1 MGMT AP5B1 HSDL2 PSMB4 VPS13C HLA-DPB1 PARP10 CS LHPP DGUOK APEX1 GTF2B FMNL1 NUP133 SULT1A1 TOR1AIP1 HOMER3 URB1 WASHC4 GP6 PDCD6IP NID1 MSH6 SAMM50 FAN1 BCL2L13 FKBP4 KPNA3 CKAP4 SCFD1 NAT10 RPA1 GNPAT PNP ACIN1 DIS3 MCM3 GSTM1 TMEM208 PCYOX1 ARHGAP1 DHX16 WDFY4 GLRX5 CYP20A1 MYO1C NUP153 NNT NIBAN1 LGALS8 COQ5 MYO18A CWC22 CA2 PDHX CHID1 RNASEH2A CYBRD1 APIP DLST GEMIN4 CTSD NOL9 ARFGAP3 GBE1 MRPL9 CLEC3B SLC4A1AP POLE4 WDR55 SPTAN1 COMT NUMA1 SDHA NRAS CYFIP1 LENG9 THEMIS2 TLN1 IRF2BP2 GART AHCY NCF2 TRPM2 HLA-C ECH1 VWF HSP90B1 PDLIM1 NLE1 TOR1A EHD4 NOC2L GAA ITGAM CRYZ FLII SWAP70 TP53RK ALDH1B1 LRCH1 HLA-DPA1 SLC37A2 GPX1 CCN2 PLEC NOP58 SERPINB10 PECAM1 STAB1 EIF2A HEATR1 MPO COMMD2 PRRC2C BCAT2 VARS2 HLA-DRB5 MIA2 MAN2B1 CPT1A GSTZ1 BDH2 HDHD3 QPRT DHRSX SCLY SUPV3L1 C11orf98 MRPS28 MYO1G EIF3B TMEM106B CSRP1 TBCD GZMA ATP5PO DEPTOR MMUT RARS1 SKAP2 RANGAP1 PLBD1 LRRC8C SGPL1 LPCAT3 AIP ASMTL AHNAK SUCLA2 NUDT6 OPA1 HAT1 ASCC2 DUS3L IQGAP2 MYBBP1A SDR39U1 CPT2 SORBS3 ETFA APPL1 TRIM25 PRKDC DIDO1 GRWD1 GADD45GIP1 RANBP2 MACF1 SYTL4 TMX4 LRPAP1 FBP1 PKM MCM4 PFAS PSMD2 RNF213 CTSG GLO1 DYNC1LI1 CD200 PRRC2A PSMD13 MCM7 MRPL19 CORO7 CPA3 IDH1 SCAF1 HLA-A CLIC1 TFRC NUP210 SPOUT1 PDPR TKFC MYH9 PNPT1 H6PD

Column: pr3c00054_si_002.xlsx-variant_non-canonical-Gene
Caption: pr3c00054_si_002.xlsx
Genes (25): AP1G1 NIPSNAP3B ASB6 MOAP1 MCAT MOGS SPART GLOD4 CAND1 ETFA GIMAP6 ASAH1 HFE ESYT2 HAL SULT1A1 ADAR RMI2 RPL13 HLA-A RBM3 GFM1 ZNF587 ZNF708 MAFG

Column: pr3c00054.nxml--Gene
Caption: and 2 novel isoforms, including 1 variant, were detected across 9 to 15 patients (**Table 3**)  Several altProts and Novel Isoforms Are Detected in Many PatientsJPT1ABCB10AHNAKDESI1PBRM1ASS1P1PPM1KNDUFA9TRIM74, STAG3L3, STAG3L1, STAG3L2SSBP3RPL13
Genes (9): AHNAK RPL13 SSBP3 JPT1 NDUFA9 ABCB10 DESI1 PPM1K PBRM1
